Paper: PMC9108978
Source: Rummagene, which extracts columns of genes from supplementary tables. Genes are given as human symbols even where the study used another organism, and not in the table's order.

Column: mmc2.xlsx-Sheet1-gene_symbol_HGNC
Caption: (MDTs), and variants were interpreted following the American College of Medical Genetics (ACMG) guidelines19,20 (**Table S3**)  Table S3. Diagnostic Single Nucleotide Variants and ACMG classification
Genes (121): ADAMTS13 ADNP ADSL AFF4 ALS2 ARID1B ARX ASXL1 ASXL3 ATL1 ATRX BRAF BRAT1 CACNA1A CDC42BPB CDK13 CDKL5 CHD2 CHD7 CHD8 COL2A1 COL4A1 CYP21A2 DBR1 DMD DNAH11 DNM1 DYRK1A EBF3 ECHS1 EHMT1 EIF2B2 FBN1 FBN2 FLNB GABRG2 GALC GFAP GK GLDC GNAO1 HADHA HBB HCN1 HEXA HNRNPA2B1 JAG1 KANSL1 KAT6B KCNQ2 KIF11 KIF1A KMT2A KMT2E KMT5B MAGEL2 MAP1B MAP2K1 MECP2 MED12 MORC2 MPV17 MTM1 NARS2 NDUFA6 NDUFV1 NEB NIPBL NONO NPHS2 NRAS OCRL PACS1 PANK2 PCDH19 PDHA1 PDHX PEX1 PI4KA PLP1 POLR3A PPCS PPP2R5D PROS1 PTPN11 RHOBTB2 RYR1 RYR2 SATB2 SCN1A SCN2A SFXN4 SHOX SLC2A1 SMARCA2 SMC1A SMPD4 SPAST SPTAN1 ST3GAL5 SURF1 TARS2 TBCD TGFBR1 TLK2 TRRAP TSC2 TTN TUBA1A TUBB TUBB3 TUBB4A TUBG1 UBAP1 UBE2A UBTF UNC45A VPS4A WDR45 WNT5A ZIC2

Column: mmc3.xlsx-Sheet1-gene_symbol_HGNC
Caption: hundred seventy-six of the 521 families (34%) received confirmed molecular diagnoses (Tables S3 and **S4**)  Table S4. Diagnostic Copy Number Variants
Genes (23): AKT3 ARID1B BRAT1 CFTR CHD7 DMD DMPK MT-ND1 MT-ND3 MYO5A NEB NHEJ1 NPRL3 NSD1 OTC PRDM5 RFXAP SCN9A SMN1 SNRPN TELO2 TRIP12 TTC7A
